Source: Rummagene, which extracts columns of genes from supplementary tables. Genes are given as human symbols even where the study used another organism, and not in the table's order.

Genes (11): SLC9A9, DRD5, NOS1, GIT1, GFOD1, DRD4, CHRNA7, CDH13, ADGRL3, SNAP25, CNR1
Column: v1.xml-Table_1-Unnamed_0

Paper: PMC4893880
